Paper: PMC6345028 (part 2 of 12)
Source: Rummagene, which extracts columns of genes from supplementary tables. Genes are given as human symbols even where the study used another organism, and not in the table's order.

Column: 13073_2019_615_MOESM2_ESM.xlsx-Summary-Top_20_DE_markers
Caption: between kidney organoid differentiations included scRNA-seq data from over 8000 cells isolated from day **2**  Organoid cluster markers. Organoid cluster markers and associated GO terms. (XLSX 3062 kb)
Genes (12): AP1S2, COL2A1, IGFBP7, PODXL, HES6, TAGLN, GNG11, H4C3, ACTC1, CENPF, DLK1, MAB21L2

Column: 13073_2019_615_MOESM2_ESM.xlsx-Summary-Unnamed_6
Genes (13): MYL11, CALM1, EMX2, HMGB2, PCLAF, EGFL7, TUBB2B, GATA3, CXCL14, ACTA2, NPHS2, FABP7, COL9A3

Column: 13073_2019_615_MOESM2_ESM.xlsx-Summary-Unnamed_7
Genes (13): MAFB, CLDN5, TTYH1, CAV1, PRRX1, MGP, IGFBP5, PCP4, TYMS, MYL1, UBE2C, CNMD, CRABP1

Column: 13073_2019_615_MOESM2_ESM.xlsx-Summary-Unnamed_8
Genes (13): TCF21, DUT, TNNI1, MIA, MPC2, TOP2A, MAB21L1, SOX2, ESAM, CPB1, CXCL12, STMN2, TMSB4X

Column: 13073_2019_615_MOESM2_ESM.xlsx-Summary-Unnamed_9
Genes (13): CAV1, CLIC5, TMSB15A, NTRK2, CKB, CLU, COL9A2, COL3A1, PTTG1, NR2F1, ACTB, TAGLN3, ZFHX4

Column: 13073_2019_615_MOESM2_ESM.xlsx-Summary-Unnamed_10
Genes (13): TUBA1A, APLN, SFRP2, MYOG, MSX1, CKS2, COL9A1, DUSP23, COL21A1, H2AZ1, BCAM, FKBP1A, CRABP1

Column: 13073_2019_615_MOESM2_ESM.xlsx-Summary-Unnamed_11
Genes (13): SSTR2, ARHGAP29, ZWINT, SLN, NNAT, WT1, COL9A2, MKI67, PAX8, COL1A1, FIBIN, TUBB2B, FSCN1

Column: 13073_2019_615_MOESM2_ESM.xlsx-Summary-Unnamed_12
Genes (12): SNRNP25, CALM1, CD24, FXYD2, TPM1, NRK, BCAM, PITX2, UBE2C, ARL6IP1, PCSK1N, EPYC

Column: 13073_2019_615_MOESM2_ESM.xlsx-Summary-Unnamed_13
Genes (13): PENK, CXCL12, HMGB2, PLVAP, S100A16, TTN, CLDN3, MAP1B, DCN, TPX2, NNAT, IGF2, PTPRO

Column: 13073_2019_615_MOESM2_ESM.xlsx-Summary-Unnamed_14
Genes (13): HELLS, PMP22, PGF, NOVA1, PFN1, CD24, MLLT11, IGFBP5, RFX4, SOST, ASPM, MYOD1, MGP

Column: 13073_2019_615_MOESM2_ESM.xlsx-Summary-Unnamed_15
Genes (13): ATP1B1, DMD, CKB, TMSB4X, LGALS1, PALS1, PDLIM3, PLAT, TUBA1A, RANBP1, KPNA2, COL12A1, POMC

Column: 13073_2019_615_MOESM2_ESM.xlsx-Summary-Unnamed_16
Genes (13): PLXND1, VIM, APOE, LYPD1, CKS1B, NUSAP1, CPXM1, GYPC, IFITM3, IGF1, GAP43, SFRP2, NEB

Column: 13073_2019_615_MOESM2_ESM.xlsx-Summary-Unnamed_17
Genes (13): FN1, TSPAN12, ITM2B, ACTA2, RSPO3, COL6A3, TNNC2, LUM, DCX, GINS2, ARHGDIB, GYPC, BIRC5

Column: 13073_2019_615_MOESM2_ESM.xlsx-Summary-Unnamed_18
Genes (13): IGFBP3, CRABP2, CENPA, ANXA1, DEK, KRT19, ADAMTS6, MYL4, PTN, CPE, DKK1, LHX9, RPS27L

Column: 13073_2019_615_MOESM2_ESM.xlsx-Summary-Unnamed_19
Genes (13): MMP1, H1-1, BMP5, MRLN, SPP1, DLGAP5, PTP4A3, CCN2, NLRP1, ELAVL3, KCTD12, PCOLCE, VAMP8

Column: 13073_2019_615_MOESM2_ESM.xlsx-Summary-Unnamed_20
Genes (13): PRPH, DLK1, SPINT2, CCNB1, LY6H, PCNA, S100A10, DES, PCSK1N, HOPX, NR2F2, COL4A1, EFNA5

Column: 13073_2019_615_MOESM2_ESM.xlsx-Summary-Unnamed_21
Genes (13): SAT1, HNRNPA1, TPPP3, MYH3, CALD1, PLK2, SOX11, COL11A1, TUBB6, PCDH9, TUBB4B, FTL, H1-3

Column: 13073_2019_615_MOESM2_ESM.xlsx-Summary-Unnamed_22
Genes (13): CDH15, PTN, PECAM1, ATP1B1, TBC1D1, CDC20, TUBA1B, ELAVL4, SBSPON, COL1A2, EGFL7, CFAP126, MIA

Column: 13073_2019_615_MOESM2_ESM.xlsx-Summary-Unnamed_23
Genes (13): MPPED2, QPRT, GADD45A, HOXA10, S100A16, H2AX, TPM2, ATOH1, DGKB, TUBA1B, ACTG2, TPBG, CENPE

Column: 13073_2019_615_MOESM2_ESM.xlsx-Summary-Unnamed_24
Genes (13): CKS1B, ZEB2, CENPW, CDH6, MDK, ACTA1, DSP, TCF4, MYL6, CCN1, GPX3, RTN1, PAX2

Column: 13073_2019_615_MOESM2_ESM.xlsx-Lookup-Unnamed_0
Genes (11): CENPF, PDGFRA, GNG11, AP1S2, DLK1, HES6, H4C3, COL2A1, MEIS1, IGFBP7, ACTC1

Column: 13073_2019_615_MOESM7_ESM.xlsx-Cluster_0-Gene
Caption: between hFK and organoid nephron cell types (Table 2, Fig. 3e, f, Additional files **7**)  Combined nephron conserved markers. Combined nephron cluster markers and associated GO terms. (XLSX 673 kb)
Genes (320): AGRN, LDHA, NPHS1, SH3BP2, HOXA6, PLAC1, TNFAIP8, TSLIG1, LAMB2, SF3B1, SLC35E2B, ZNF528, FKBP4, ITGA3, JPT1, HDAC6, WASF3, PHGDH, ST6GALNAC3, EFEMP2, RTL8A, JARID2, PIGX, IL11RA, SEC13, ITPA, CUTA, PLCE1, ASAH1, MRC2, SLC2A3, NPHS2, SULF1, PAIP2, ARL6IP4, DMWD, TP53I3, MAGED2, ADI1, NKAIN4, ZNF785, MIMS2, PRRC1, EFEMP1, CCNA2, PDIA6, SIVA1, ALCAM, ATP5PO, CAMK2D, TCIM, ANGPT2, CKB, SLC25A4, TATDN3, NBEAL1, CNIH1, MTA3, SQOR, COX8A, DYRK4, MTRR, RPLP0, CDC42SE1, RPS15, SERPING1, ASXL1, NEXN, MRPS6, NFIC, GGT7, EEF1E1, CLIC5, RBP1, EFS, C21orf91, SLC35A1, CERCAM, RPL27A, BNC2, PPP2R2B, PDE4DIP, DDHD1, TPPP3, KBTBD3, TAF2, MORF4L2, POLR2E, RPL7A, FAM174A, RUVBL1, RPS17, AMT, DDIT4, GYG1, UBE2I, CUEDC2, PTPN9, CDH2, DCDC2, PSMD8, SYTL1, RPL19, PHC1, RHEB, DNAJC22, HIKESHI, ROBO2, DPY19L4, TERF2, MDFI, DKK3, P4HB, RPL12, ZNF451, RPL32, RECK, SOST, CDK5RAP1, RPL11, C1orf174, MMGT1, OSBPL9, KIAA2013, SNRPD2, PHKA2, BRD1, DENND4B, ZNF3, USF3, CENPL, ZNF669, C11orf58, PAX2, ENPEP, GSN, CCDC86, TYRO3, THSD7A, CBLB, SSBP2, TMEM219, TPBG, C17orf58, ZNF608, CDH3, DOCK11, GINS4, ARMH4, CERS2, LRRC4C, OLFM3, HACD2, CHMP2A, MATCAP1, TIMP1, SCMH1, TIMM17B, ZFAND1, STK25, MUL1, NRIP2, MSI2, BST2, ASB1, EIF6, RPL26, PHF1, IFT56, FBXO45, RPS3, REEP5, MVB12A, CCN2, PGM2L1, LAMTOR1, OLFML3, AKR1B1, AFF4, SPON2, PPP1R15A, IFT122, CD63, NAB2, PDGFC, SELENOP, RPL14, CFLAR, SSRP1, BMI1, SPATA7, EMX2, CCNC, CSNK1G1, PPIL3, TBC1D19, MST1, HADHB, H2AZ2, USP47, LOXL1, RRBP1, GLG1, ZFAND5, SEMA3G, GPC2, CCT8, RPL18A, ADCY6, RPS2, MAFB, JPT2, POLL, CCDC30, PRKG1, MRGPRF, DDT, CDH11, FBLIM1, EXOC6, ITIH5, SLC7A6OS, NOP2, HACD3, CXCL12, NECTIN2, F3, COL13A1, RHOBTB1, SMS, KRT18, DDX5, SYNPO, SRSF10, PODXL, POLR2H, MYL9, RABEPK, DENND2B, CAMK2N1, PAXIP1, APIP, ZNF687, RBM39, NKAP, GAR1, EIF3M, HOXA5, GRN, SBSPON, TCAF1, MED13, ZNF611, TESC, CSRNP2, NIPSNAP1, ORMDL1, NFIA, MARCHF3, TOMM22, MIOS, ADAM12, SPARC, ZNF75A, IGSF3, CDKN1C, AP3S1, PTPRO, IQGAP2, TTLL5, RPL3, KGD4, TJP1, CENPX, PLD3, RAB1A, RORA, HP1BP3, PRDX2, ZFTA, UBE3D, RASA2, FLVCR1, ZFYVE16, DYNC2H1, EIF3K, ALG5, ETFB, SATB1, P3H2, PTGR1, XRCC4, RPS18, AMOT, BGN, CALR, TCF21, DDX23, DDRGK1, PSD3, RBFOX2, MME, NDUFV2, RPL31, KIAA1586, N4BP2L2, RPL37, PYURF, UQCRH, UBE2E2, AVL9, HSPA1A, TAGLN, RPL4, RPS7, TMEM258, PABPN1, ZDHHC8, TWF2, SH3BGRL

Column: 13073_2019_615_MOESM7_ESM.xlsx-Cluster_0-ENSEMBL
Caption: between hFK and organoid nephron cell types (Table 2, Fig. 3e, f, Additional files **7**)  Combined nephron conserved markers. Combined nephron cluster markers and associated GO terms. (XLSX 673 kb)
Genes (321): CFLAR, RPL27A, CDH3, SH3BGRL, ALG5, TNFAIP8, EIF3M, AMOT, SNRPD2, RPL7A, TTLL5, HP1BP3, SEC13, RASA2, RPS7, HOXA5, PYURF, OLFML3, RPS17, FBXO45, DYRK4, SYTL1, SPON2, UBE3D, FKBP4, ITIH5, PAIP2, ADI1, CALR, KRT18, PTPRO, TOMM22, RUVBL1, TJP1, CCNC, CHMP2A, DPY19L4, CDKN1C, ZFYVE16, STK25, EMX2, RPL11, AP3S1, LOXL1, IQGAP2, RABEPK, FBLIM1, SLC35E2B, DMWD, CLIC5, ZNF451, DCDC2, PLCE1, SLC35A1, CDH2, RPL26, PSD3, SLC25A4, NFIC, HSPA1A, PDIA6, ITPA, GYG1, RPL37, FLVCR1, RPLP0, ZNF611, RPS3, SF3B1, EFEMP2, BNC2, AMT, NEXN, USP47, P3H2, MSI2, NDUFV2, MRPS6, DENND4B, SPARC, PODXL, LDHA, RHOBTB1, PSMD8, MDFI, IGSF3, SBSPON, MORF4L2, ANGPT2, ZNF75A, RPL32, RPL4, ARL6IP4, MIMS2, NPHS1, DENND2B, KGD4, TCIM, MED13, JARID2, PRRC1, RPS2, SPATA7, CERS2, HDAC6, ATP5PO, PHKA2, POLR2H, UQCRH, IFT56, LAMTOR1, CCDC86, BST2, WASF3, ALCAM, COL13A1, TMEM258, SH3BP2, HIKESHI, XRCC4, GRN, PRKG1, RBFOX2, CBLB, PAXIP1, CXCL12, CKB, HOXA6, PHC1, RTL8A, NBEAL1, RAB1A, TCF21, MTA3, GSN, TPPP3, ADCY6, SEMA3G, SQOR, F3, BRD1, NFIA, MATCAP1, MYL9, H2AZ2, PHF1, AFF4, ZNF785, ZNF687, MTRR, TBC1D19, ASXL1, ETFB, PDGFC, HACD2, CD63, SCMH1, UBE2I, PAX2, C1orf174, N4BP2L2, DDRGK1, DDX5, GGT7, CAMK2D, ZNF528, AGRN, PPP2R2B, DOCK11, NRIP2, TAGLN, ASB1, RPS18, SOST, GLG1, USF3, ST6GALNAC3, GPC2, GINS4, JPT2, UBE2E2, RORA, KBTBD3, EFEMP1, ZFTA, ARMH4, ORMDL1, SERPING1, CCT8, RPL12, LRRC4C, DYNC2H1, TAF2, CSNK1G1, PABPN1, FAM174A, DNAJC22, SSBP2, RPL18A, APIP, PWWP3A, RECK, TATDN3, NKAP, P4HB, TPBG, MAGED2, SRSF10, BGN, MVB12A, ITGA3, RHEB, MRC2, MST1, MARCHF3, ZNF3, ZFAND1, CCNA2, CUTA, NPHS2, SELENOP, SLC7A6OS, RRBP1, KIAA2013, SMS, RBP1, NECTIN2, REEP5, ZNF608, ASAH1, PPP1R15A, SLC2A3, MMGT1, AVL9, DDHD1, PLD3, COX8A, ZFAND5, PDE4DIP, TCAF1, MRGPRF, SIVA1, HADHB, CNIH1, MAFB, MUL1, SSRP1, TESC, CUEDC2, DDT, NKAIN4, PHGDH, ROBO2, POLR2E, CENPL, HACD3, DDX23, CERCAM, OSBPL9, PLAC1, TP53I3, TSLIG1, TWF2, C17orf58, TIMP1, EIF6, NIPSNAP1, TMEM219, AKR1B1, TERF2, PIGX, CENPX, PGM2L1, EIF3K, CCN2, TYRO3, RBM39, TIMM17B, SATB1, IFT122, ZNF669, BMI1, MME, SULF1, DKK3, SYNPO, RPS15, POLL, OLFM3, ENPEP, KIAA1586, PPIL3, ZDHHC8, CDK5RAP1, DDIT4, CAMK2N1, PTGR1, CDH11, THSD7A, LAMB2, RPL3, EXOC6, PTPN9, MIOS, CSRNP2, PRDX2, CCDC30, C11orf58, JPT1, EFS, RPL19, ADAM12, RPL31, C21orf91, NAB2, IL11RA, GAR1, EEF1E1, NOP2, CDC42SE1, RPL14

Column: 13073_2019_615_MOESM7_ESM.xlsx-Cluster_1-Gene
Caption: between hFK and organoid nephron cell types (Table 2, Fig. 3e, f, Additional files **7**)  Combined nephron conserved markers. Combined nephron cluster markers and associated GO terms. (XLSX 673 kb)
Genes (1263): CCT7, CDK5RAP2, NDUFAF3, RPL24, EEF1B2, SET, VRK1, LY6E, SRSF2, PLEKHG1, MAST4, SPDL1, NRP2, CCP110, SMYD2, RPL14, PES1, FANCD2, SLC20A1, PSMA1, AKR1B1, PSMC5, TUBB, SNRPB, NME1, REEP5, PALM, EXO1, SNRPA, COX5A, CETN2, BTG2, ROBO2, SAT1, CHLSN, GMPS, PEMT, RNASEH2C, PDCD5, PHGDH, POLR2K, SUV39H2, GADD45GIP1, CHAF1B, PSMC3IP, SEPTIN6, FTL, CD46, RPL17, DSN1, ATAD2, MACROH2A1, ZNF248, CENPM, PSAT1, DDX17, TOMM5, RAD51, RPL41, U2AF1, RNASEH2B, BEX1, SMARCC1, AURKB, CCND1, TCF4, JUNB, GALNT1, SNRPE, AK6, ANAPC5, GGCT, MSRB1, RABEP1, TRAP1, GALNT7, COL2A1, CS, H4C3, ARHGAP29, LRR1, NDC80, TMSB10, TPM1, ASNS, UMPS, NARF, WDHD1, CNPY3, HNRNPC, NAT10, SMIM30, HDAC2, GRIN2A, ALKBH2, SLMAP, RPL21, CFLAR, RPL39L, ID4, MAGOHB, MRTO4, RPL9, NFIA, FAM241B, MRPL11, MYLIP, ANKRD36C, SHMT2, UBE2T, TIMM17A, SMC6, XPO1, LAMP5, SMC5, GSTO1, ZNF91, GLOD4, TCF7L2, RNF175, MDK, PCOLCE, TM7SF2, TSPAN2, MOB2, CENPF, STOML2, CDC6, UBE2E1, DNAJC8, SLC16A1, RAD51AP1, CDCA2, APPBP2, NOP58, TIMM17B, AK3, RACK1, EXOSC2, PPT1, GPX1, MCM5, DERA, SSBP1, ATP1B3, FARS2, PRIM1, DDX11, ENOPH1, ORC6, DNA2, BCLAF1, CLSPN, LURAP1L, FAU, NABP2, CDCA5, RFC5, NCAM1, DHX33, TMA7, TFDP1, ADGRG2, ZWILCH, TTC3, PRC1, CTSB, OSBPL1A, CCDC34, RPL32, ACAT2, MIB1, RPSA, PAFAH1B3, BAZ2B, RGS4, DGUOK, RWDD4, SH3KBP1, MORF4L1, CHEK1, BLVRA, RPS13, UQCRH, SPARC, CHCHD3, OSBPL10, FOXRED1, NOAZFP, MGME1, ZNF519, POMP, EID1, SMS, ABCF2, CD276, RPL31, HNRNPU, AKAP9, RPL34, SNX3, RPS15A, SMAD9, HPDL, YJU2B, GNPDA1, NTRK2, HJURP, SNRNP25, JARID2, OBI1, ZNF620, RPS5, MKS1, PELI1, RNASEH2A, ACVR2B, DBF4, CREBZF, RFC1, RFC2, TTF2, XPO5, CALD1, MTRFR, SUMO1, ELOB, FARSB, SH3BGRL3, CSTB, UBR7, HSDL1, RACGAP1, NME7, ZNF385C, RPS24, PA2G4, NOLC1, BCL7A, TIMM50, MT-ND5, CDH6, AKAP12, SLC25A26, SMARCA5, POLE3, PRDX4, LEAP2, RPL13A, HEY1, GNPAT, PCP4, ZC4H2, SUZ12, S100A10, ASF1B, RPL10A, RPS16, H2AZ2, LDHB, NACA2, FAT4, CMTM7, TBCA, ALG8, ITPR1, GMCL1, IDH1, PLEKHA1, CDC5L, GCAT, GADD45A, PAX8, ATAD5, TMEM107, PTGR3, PET100, ORC5, KRCC1, YEATS4, SGO1, ARPC3, RPS21, PROX1, UAP1, GSTP1, NAB2, EIF6, FABP5, PPM1G, SERPINH1, PSMB6, DNMT1, MIS18A, TOP2A, S100A11, PTBP1, ESCO2, SFRP2, RPS3A, GTSE1, ATIC, DMAC1, ACAA2, BRD3, COMMD6, SETDB2, MZT2B, SGO2, DSG2, MRPS17, COL9A1, NCOA7, FLYWCH2, RUVBL1, MARCHF6, UBE2I, RNF181, EIF2B4, BRCA2, JAK1, MTHFD1, PSMC4, TALDO1, RPL8, EIF1AX, NCAPD3, HBP1, CRYAB, ANGPT1, DNAJA1, HIKESHI, HOXB3, GGH, HOXA7, SPCS2, MMD, MTF2, SMG9, NOL11, SNRPD2, HNRNPAB, MAGED2, ZNF581, NSL1, RPS18, SMIM24, PKNOX1, ZSWIM7, TCEAL5, NDUFV2, MYL6, TRAPPC2, KPNA3, MCM7, CAST, CNOT9, PCMT1, RPS17, GLRX, PFN1, RMND5B, ING5, GNG11, MRPS15, NDUFA11, EMP2, NCAPH2, DEK, HIRIP3, GNB5, TMEM243, PBK, UBXN2A, KIAA1586, PLAA, MEIS1, CISD2, LEPROT, RPS29, SMCO4, UTP18, USP10, NCAPG, SH3PXD2A, TMEM208, SSRP1, PGBD1, RNPS1, PSMB5, LSM3, EZR, REC8, NEK4, MSI1, NACA, TK1, ITGB3BP, RBBP4, SLC7A11, RPL37, PRKDC, MRPL3, NDUFV3, CAMK2G, SASS6, OIP5, ILF2, KIAA0586, SEC62, NHP2, CENPK, PRTFDC1, LAPTM4A, FKBP5, HAUS5, TMA16, NUDT11, PNKD, YIF1B, C4orf46, HILPDA, MRPL23, ZNF692, RTKN2, RCC1, CDK1, ZWINT, PIGU, SFXN1, PUS7, NDUFS5, PIN1, CEP78, IER3, TPRKB, IFITM3, RANBP1, CEP162, APEX1, CCT4, MKI67, TMX1, SLC16A9, CCNA2, ERLIN1, SRRT, TCEAL2, FIGNL1, CPAP, ATP5MC3, GINS1, FADS1, PRKAR2A, NUF2, APRT, ACTB, CREB3L4, DTYMK, DCLRE1C, DCTPP1, E2F3, NUDT15, ADSL, RFK, RFC4, HMGN2, RPS23, RPL11, PLTP, HOXA5, RMI1, DEF8, BCL2L12, CXCL12, PDGFC, CXCR4, CD320, NDUFB4, PSMC3, MYL9, DDIT4, RANBP17, CCT6A, PCGF6, MIEF1, PRDX6, ZNF85, IFITM2, SCUBE3, TACC3, IDH2, HAUS1, DFFA, TMPO, RPL26, QTRT2, LUC7L3, GLIPR2, HMGB2, CYREN, EFNB1, SUPT16H, NARS2, DKC1, SRP72, DDT, CCS, ZNF90, CENPW, CPSF2, KTI12, HMGB1, EIF3M, TRPM5, RPL23A, RHBDD2, RRM2, C21orf58, DESI2, ATP2B1, ZNF669, MCM4, RTN4, MGST3, GNL2, RPL7A, LMNB1, FKBP4, CNTLN, RFC3, KDM2B, CRB2, FXYD6, KNL1, DHPS, FCGRT, RPRD1A, COX7A2, CDC73, GMNN, CKAP2L, NET1, MZT1, CDCA7, RPL7, CLDN5, PLS3, DAPL1, NAA38, LEF1, EIF3G, CSNK1E, DAB2, ZFP82, MRPL42, CAMTA1, PDLIM1, SMOC2, PGM2, POLR2H, TPX2, PCLAF, DNAL4, NUP54, CCNL1, NDUFAB1, TMSB15B, SLC35E3, IGF2, BIRC6, NTAQ1, MEOX1, SOX11, DEPDC1B, NAP1L1, GPATCH4, TCEAL9, TUBB2A, GTF3C2, FAM161A, UBA52, EZH2, SLC41A3, TEDC2, WLS, IFI27L1, TJP1, SELENOP, RPL12, HSPA8, ANP32A, ATF7IP2, ISYNA1, CCDC77, YWHAB, ADRM1, CNBP, SMARCB1, SPRY1, NDUFAF6, BOLA3, CDC42EP3, ZNF738, TIMM9, FUNDC2, ZNF71, COX17, ERGIC2, PARK7, SINHCAF, MAP1LC3B, IGFBP7, CAPRIN1, APBB1, TMSB15A, KIF20B, UBB, ZNF703, SELENOI, BRCA1, SPC25, SPG21, RPS20, IGFBP5, SRPK1, UCHL1, VCF2, REXO4, UCK1, RPL5, H2AC6, MACROH2A2, IRF2BPL, BTF3L4, IFT25, TCIM, KIFC1, PAICS, NUP43, PLIN2, CAMK1D, COXFA4, DCN, MMS22L, RPL36AL, RPS15, CENPU, ELP3, TOR3A, DNAJC9, MKRN1, PARP1, CNOT10, CENPN, PPIL4, TAX1BP1, CCDC88C, GRN, JUP, TTI1, ARRB2, NRM, WDR3, DYNC1LI1, PSAP, CLDN4, RPS3, PHTF2, RPS9, RRM1, PHF20, CMSS1, SLC25A3, RALY, SND1, NUSAP1, UNG, BZW2, RPL27A, MFHAS1, EIF4EBP1, RBMX2, LRRCC1, CARMIL1, POC1A, SALL1, RHOBTB3, AKIRIN1, MCM3, PGAP4, PMF1, CCNB1, LTBP1, ASRGL1, EIF4A2, IL17RD, DPYSL2, HINT1, HK1, RPA1, PFKP, RPS19, ARL6IP4, RPS12, DPYSL4, RPL19, ARIH2, NSMCE4A, CYRIB, MRM2, PERP, ANXA2, BABAM1, MIS18BP1, CHCHD2, CLTA, PIMREG, ASPM, PRDX3, H1-1, HDGF, MOB4, EFS, NDUFB6, SERBP1, PPAT, ID1, PPIB, COL6A2, PSMD6, AURKAIP1, STAT3, MEAF6, AFDN, STARD7, USO1, MGMT, PEG10, EMP3, H2BC5, BMP4, NDRG3, GPC3, HEYL, KIF11, CCDC137, GHITM, UQCC3, PTTG1, POFUT3, CCNB2, TAF7, RPL35A, SNRPF, TULP4, MAP1B, PRAF2, NT5C3A, TFAM, TMEM100, VASN, BLM, H3-3B, TIMCC, LYPD1, G6PD, GPBP1, TCEAL8, USP53, LINS1, XRCC2, ADIPOR2, GCHFR, SDHC, HDAC3, ZDHHC6, TAX1BP3, AHCY, MND1, NAV2, FYTTD1, ORMDL3, SYPL1, ATP5MF, XPOT, FADS2, SHMT1, RPS10, RPL27, POLR2D, SIVA1, HELLS, RPS7, ARMC1, SIX1, DTD1, ADISSP, SEC11A, CBX1, SYNC, PSEN1, SPINT2, POLR3K, MGST1, FEN1, ENSA, CADM1, C1QTNF4, TMEM258, ACTL6A, FOXN3, CFL2, FOSB, CCHCR1, NDUFB9, EIF4EBP2, DNAJC2, MDN1, ALDH7A1, EIF5A, ARL2, FOS, TDP1, FBXO5, BTG3, HSPA9, INIP, GDI2, KIF23, GPC6, SLC35B2, ATP5MC1, LSM4, SACS, TMED8, ZNF664, MCM10, NUDT3, DDX46, CLNS1A, ID2, TCF21, WDR76, C1QTNF7, H2BC21, STX12, NDUFA6, NSD2, SBDS, PLVAP, DSP, HMMR, TGFB1I1, SERTAD1, CTPS1, GJC1, RPL29, NUP107, CDCA8, NANS, DDX39A, CHD1L, EXOSC8, METTL5, S100A6, ZCCHC7, BUB3, ECH1, WASF3, NUP62, HSP90AB1, MED27, MDM2, MAP2, SERINC2, MKKS, MYL12B, CRELD1, ERGIC3, HMGB3, EIF1, HADH, CCDC138, IPO9, WT1, H2AZ1, THSD7A, DTL, UTRN, EIF5B, E2F6, MPC2, USF2, NASP, CCND2, PIGQ, MEX3A, MLH1, HACD3, PSMA4, RPS11, CHAF1A, LIG1, DERL1, HEXIM1, FANCI, SKP2, CRTC3, CD200, RIC8B, RPL18A, HNRNPA1, ZNF195, RPA2, HYLS1, POLD3, NUP58, NAP1L4, OLA1, MLF1, MTAP, JUN, PHLDB2, FLVCR1, CENPH, COL1A1, TSC22D3, HNRNPA1L2, MSH2, ENO1, POLR2G, SEMA3A, ZNF770, SLC38A1, MRPL37, PDLIM7, ARMCX3, TRMT10C, KIFBP, PARPBP, LYAR, CKAP2, PYCR1, ANP32E, CDCA4, EMID1, TCEAL3, GTF3A, ZFAND1, C1QTNF12, MAD2L1, UBE2L3, B3GNT5, SPATA33, CKAP4, NR2C1, RPL37A, USP37, CCN2, PDLIM2, RNASEH1, RPL6, MCM6, DCDC2, STRBP, DLAT, HOOK2, CEP41, RBM3, DCP2, CHEK2, RPL38, UBC, PSIP1, SKIL, GINS4, DGKH, NUBP2, EXOSC9, SMARCA4, RNF44, ZFAND2A, FAM111A, CLN6, NBEAL1, ALDH3A2, SYTL2, RPS6, DDX55, CSRP2, FH, ZC3H8, USP49, TIMELESS, PPP4C, SKA2, ACYP1, ELP6, HAS2, ARL4C, CCDC74A, FRMD4B, LHFPL6, QSER1, CSE1L, HLA-DQB1, EPB41, DUT, TRIM27, FSCN1, YBX1, WSB1, CYP1B1, RAD9A, ITGAE, HMGXB4, NT5C3B, CD1D, ANP32B, THRAP3, USP1, NPM1, SAE1, KNOP1, RPL15, SFR1, RHOA, ATP5MK, HNRNPD, DUSP1, HNRNPA2B1, RPL36, TXN, MTHFD2, MZT2A, RRS1, HMGA1, FAH, PINX1, DNAJB12, SLC71A1, SORL1, GALNT18, UQCC4, RPLP1, PABPN1, RPL23, YARS1, CTNNA1, FANCG, RBM12B, COX7B, KCNJ8, TRIP13, TSC22D1, SELENOT, KLHL23, EIF2B1, RRP1B, MLLT11, ARHGAP11A, SNRPD1, IGF2BP1, ACOT13, PLD3, XRN2, ESF1, LAS1L, WDR54, RPS2, SF3A3, FARSA, NAE1, GAMT, SNRPA1, CSKMT, CD63, GSTO2, TEX30, OSGEPL1, FYN, POLD2, PRIM2, NONO, IVNS1ABP, RAD54L, NDUFAF2, ATP11C, TMEM97, HSPE1, FSD1, IRF2BP2, TPGS2, OSGEP, HOXB4, RPL10, RAD51C, ACADVL, EGR1, ATP13A3, TET1, TENM4, RPLP2, BTF3, LDHA, MPHOSPH6, RPLP0, GNAS, BAZ1B, RAD23B, LRRC40, MAD2L2, STARD4, COA1, GPR161, CRCP, ATP5F1C, ZEB2, LEO1, HSPA1B, IARS1, HMGN5, ZNF593, RPS14, PCNA, NUTF2, RAN, DDX5, LSM5, TPP2, RIMS2, TMBIM6, MYDGF, ZNF124, TIPIN, MCM2, STMN3, NSUN6, DPM1, TUBA1B, WWOX, CDC45, FOXP1, CDKN3, COX8A, TOP3A, CLPP, SPCS1, LTBP4, SERF2, LRP10, ATP5PO, ZRANB3, ZNF300, EDF1, RTRAF, SNRPC, SSBP4, CUTA, KIF15, SDHA, HNRNPK, DHFR, BUB1, GTPBP3, HPRT1, NUP42, EPRS1, CCNB1IP1, DSCC1, EDARADD, TOMM22, GAPDH, ACOT7, MRPS18C, TYMS, OLFM3, CCT2, MRPS10, PRPS1, PAX2, NUP160, FKBP8, RPS27A, SHISA2, ATP6V1F, GINS2, CENPQ, JAG1, DNAJB1, CPPED1, CTNNAL1, FAM111B, RPL35, MIF, IGF2BP3, YPEL5, FDPS, CMYA5, DST, HLTF, TMED10, ALDH1A1, MSH6, SF3B1, RPS26, RPL18, IPO5, ITM2B, BCKDHB, GSN, DYNLT2B, FAIM, TCOF1, RPP30, FANCA, ACTG1, EVL, ARL6IP6, SMC2, PLPBP, C1orf21, ANAPC11, OCIAD2, ITM2C, DAXX, KRT18, CKB, HOXC9, UFD1, PPIL1, ERH, PDRG1, CIRBP, NDUFB3, BARD1, TNRC6C, COL6A1, RBP1, CDK4, SANBR, MPG, TMEM237, DYNC2I2, SF3B3, UBE2C, RPL13, HTATSF1, PPIA, CDO1, MELK, RSRP1, PRPF19, YARS2, ERAL1, JPT2, ZNF326, ADK, DLGAP5, BIRC5, SMC4, ATP6AP1

Column: 13073_2019_615_MOESM7_ESM.xlsx-Cluster_1-ENSEMBL
Caption: between hFK and organoid nephron cell types (Table 2, Fig. 3e, f, Additional files **7**)  Combined nephron conserved markers. Combined nephron cluster markers and associated GO terms. (XLSX 673 kb)
Genes (1263): BTG2, SFXN1, EMP3, NBEAL1, BRCA2, MGST3, ADK, EIF2B1, RFC2, CD1D, DBF4, HADH, MTRFR, MTAP, CLDN4, SNRPB, RPL7A, CDK1, FSD1, RPL5, GSN, AKR1B1, ORC6, CMYA5, DERL1, SMAD9, MOB2, MDN1, TMEM258, TOP3A, DSG2, H3-3B, TM7SF2, CDH6, HMGN5, TOP2A, CCDC77, NT5C3A, ATP5MC1, ARL2, CBX1, KRT18, CKB, CCDC74A, SUMO1, METTL5, CXCR4, NME7, TMEM107, ZNF90, IFI27L1, PPT1, HMGA1, HIRIP3, ZNF664, ATIC, BTF3, DDX55, IGFBP7, RTRAF, TRPM5, HELLS, POLR2H, SGO2, MORF4L1, TTC3, RPS5, WSB1, SLMAP, TRAPPC2, QTRT2, KIFBP, RHOBTB3, RPL24, DGKH, DAXX, RPRD1A, CDC5L, RABEP1, H2BC5, TUBA1B, PCGF6, RPA1, JPT2, C1QTNF4, FADS2, OIP5, NHP2, ARL6IP6, SELENOP, HK1, EXOSC8, JAG1, DAPL1, MAD2L2, GALNT1, COL6A1, CENPM, FAM111A, ARL6IP4, FLYWCH2, IGF2, NDUFA6, PRIM1, HILPDA, ORC5, ATAD2, CEP41, MGST1, UFD1, SERTAD1, UBB, COX5A, NUP107, PAFAH1B3, PSAT1, LYAR, RPL27, BTF3L4, CAMK2G, INIP, TMSB10, SKA2, NTRK2, GGCT, SMARCB1, PELI1, SUV39H2, NSMCE4A, FANCD2, NDUFB3, RAD9A, ATF7IP2, TIMM9, HNRNPU, RPP30, MRPS17, HMGB2, DTYMK, RPS26, FANCA, TIMM17B, H2AC6, CCNA2, COL9A1, ARHGAP11A, SHMT2, LINS1, NACA, SHMT1, SET, THSD7A, PGAP4, PGBD1, HDGF, DSCC1, MRPL23, MTHFD1, ENO1, LEAP2, LAPTM4A, CS, CTPS1, PA2G4, PPM1G, HDAC2, ASF1B, RBBP4, MAP1B, CNOT10, CENPW, ZEB2, EIF3M, UBE2E1, TTI1, ABCF2, RACK1, UBA52, MAP2, RAD23B, CDK4, SERF2, CPSF2, SPG21, IFT25, GNB5, BRCA1, CDO1, PIN1, ZNF692, ARMC1, ZCCHC7, PCP4, DNAL4, TIMM50, LDHA, DTD1, ZNF71, GLRX, SMG9, MPG, ATAD5, RNASEH2A, CCNL1, QSER1, KNL1, CCT2, XRN2, REEP5, FBXO5, MRTO4, RPL37A, DFFA, S100A10, KIAA1586, RNASEH2C, WWOX, JAK1, PBK, CETN2, MKRN1, CD46, NDUFAF3, SLC25A26, RPL38, NSL1, CLPP, BIRC6, IDH2, ENSA, SKIL, ANAPC5, MEAF6, SYNC, TYMS, TUBB, NDUFA11, SMOC2, OSGEPL1, SGO1, PRDX4, ASNS, CCNB2, SPINT2, SEMA3A, POFUT3, GGH, HNRNPAB, PDLIM1, PLEKHG1, OSBPL10, VCF2, NUP58, PABPN1, TCF21, RPS15, MYL12B, RPLP1, CDCA7, YPEL5, MKKS, NUBP2, SACS, SNRPA, ESCO2, RPS7, E2F3, SSBP1, VRK1, USP53, COX7B, HOXC9, DNMT1, ANAPC11, MTHFD2, CKAP2L, SNRPD2, STX12, AURKB, GLIPR2, VASN, ZNF669, ZNF300, E2F6, GHITM, NRP2, KIF20B, CENPH, TXN, RPL36AL, NUP62, RPA2, PALS2, TCOF1, NSUN6, NUDT3, RANBP1, PSMA1, MAP1LC3B, JUN, MRPL11, GPBP1, DDX5, MED27, PIMREG, NAT10, SH3BGRL3, DYNC2I2, STRBP, WDHD1, NAA38, LRR1, SNRPD1, GINS1, MPC2, ELP6, PPIL1, ERH, EXOSC9, PNKD, PKNOX1, HLTF, TMX1, CENPF, LSM5, WDR54, NOL11, NACA2, NDUFB6, PRAF2, BMP4, BCLAF1, ECH1, CTSB, ZRANB3, MEIS1, CARMIL1, C1QTNF7, YARS1, RPL36, MGME1, SLC7A11, XPO5, ZC3H8, ZFP82, NCAPG, SFR1, PLS3, TCEAL8, RFC5, CDC45, ADSL, CCDC88C, CENPK, TSC22D3, ADGRG2, SF3B3, SSRP1, RPS11, TOMM5, TSPAN2, RPL35A, DPYSL4, OCIAD2, KIF15, SDHA, PES1, GPC6, PHTF2, PSMC5, GTF3C2, LEPROT, KDM2B, FARSB, CCS, MACROH2A1, NUP160, PSEN1, IL17RD, H1-1, GRN, CCDC138, CENPQ, AKIRIN1, PSMC3IP, ESF1, CKAP2, SMARCA5, ALKBH2, HAUS1, PHF20, STMN3, PHGDH, FARS2, ZDHHC6, CSRP2, LTBP4, RPS19, DCN, PLVAP, RWDD4, MCM10, ATP5MK, APBB1, DCDC2, HLA-DQB1, NDUFAF6, LEF1, MRPS10, GNAS, TIMM17A, IRF2BP2, SINHCAF, ACTL6A, ZWILCH, SELENOI, EPB41, MARCHF6, SLC38A1, EEF1B2, CLTA, NOP58, NSD2, KIFC1, RRM2, LYPD1, USP37, LMNB1, CDKN3, CNTLN, SCUBE3, CDC42EP3, SPC25, ARHGAP29, NUDT11, IARS1, RPS12, RPL18A, ARIH2, ATP2B1, STOML2, ILF2, GMPS, TRIP13, BLVRA, ZNF581, CCT4, TOR3A, UQCRH, CHEK2, HYLS1, SELENOT, H2AZ1, NARF, GSTO1, PRDX6, JUP, LHFPL6, RAN, IRF2BPL, PIGU, CAPRIN1, SEC62, CHLSN, AURKAIP1, ASRGL1, PAICS, ERGIC3, DUSP1, RMI1, CCND2, NAV2, FAT4, TCIM, DUT, POC1A, APEX1, USO1, RPS2, TSC22D1, RHOA, CYRIB, CD63, ADISSP, SF3B1, DHX33, FOXRED1, DSN1, SMARCA4, IPO9, TMEM100, NAE1, GDI2, MKI67, CCND1, RBM12B, TBCA, TAF7, HSPA8, ZNF519, SERPINH1, PET100, RPL19, THRAP3, ATP13A3, ANP32E, PSMC3, FKBP8, RPL9, PRKDC, TMA7, SNRNP25, SEPTIN6, CDC6, OBI1, CUTA, ARPC3, CADM1, SLC71A1, MCM5, NDUFV2, KTI12, RPL35, CCNB1, SYTL2, CNBP, TMEM208, GCHFR, CDCA2, TRMT10C, CHEK1, TIMCC, COMMD6, PCMT1, RPS18, ERGIC2, RAD54L, PSMB5, FRMD4B, NASP, GTSE1, LRRC40, STAT3, MRPL42, C4orf46, DNAJA1, SAE1, MDK, MKS1, FH, NAP1L4, SF3A3, WASF3, TALDO1, EID1, MYL6, ZNF85, BOLA3, ITGAE, NOAZFP, NAB2, SMIM24, GCAT, TMEM243, NCAM1, PSMA4, ZNF326, MDM2, HSP90AB1, TIPIN, ALDH3A2, C1orf21, RPL29, COL1A1, PLD3, GAPDH, USP1, PFKP, ARRB2, HDAC3, RPS16, MCM4, PLTP, AFDN, BUB3, RPL14, SMARCC1, RPS3, SFRP2, CYP1B1, CNPY3, ALG8, NR2C1, GSTO2, FAU, NARS2, RRS1, SNRPE, LUC7L3, PRTFDC1, BAZ2B, COX17, RBM3, GPX1, HNRNPC, SMYD2, CDK5RAP2, CENPN, MAST4, HSPA1B, RPL17, CEP162, YIF1B, SSBP4, KIF11, HPRT1, PDRG1, SUZ12, PARP1, SLC35B2, XPO1, GINS4, PLIN2, CD320, FADS1, JARID2, SMC6, UBC, ZNF248, MLLT11, ATP1B3, HMGN2, H4C3, HSDL1, ACTB, RPL26, DHPS, RAD51, RPL31, ORMDL3, PTTG1, SALL1, EFS, CCNB1IP1, ENOPH1, SPRY1, FXYD6, USP49, SLC20A1, UCK1, NDUFAF2, ZNF124, PLEKHA1, NPM1, S100A11, PRC1, PIGQ, RPL13, POLE3, EZH2, RPL15, EMP2, LY6E, DAB2, RNF175, PSAP, MCM2, BEX1, MIF, DSP, UMPS, MRPL37, DNAJC2, PRDX3, MEX3A, NUSAP1, CHD1L, TFDP1, PDGFC, BIRC5, FAM161A, PSMD6, TAX1BP3, NRM, RPL27A, HOXB4, RIMS2, MLH1, OLA1, SETDB2, TRAP1, SBDS, SMC4, FLVCR1, TGFB1I1, CLN6, EIF5A, HOXA5, MCM3, RFC3, AHCY, HJURP, PPAT, BCL2L12, APRT, MEOX1, PEMT, PPP4C, MTF2, HEY1, JUNB, COX8A, CAST, NUP54, UBR7, EMID1, USF2, WLS, EIF4EBP1, BZW2, GADD45GIP1, RPS6, IPO5, CPPED1, EIF1, CTNNA1, CRB2, RPL39L, SMS, IER3, ACOT13, C21orf58, BARD1, SERINC2, TPRKB, RACGAP1, CSTB, RPS29, B3GNT5, POLR3K, HNRNPD, RPL18, FOXN3, PAX8, EIF5B, TPP2, DST, DDX11, RNF44, SRSF2, EGR1, GNPAT, MELK, MRM2, COXFA4, CLSPN, SYPL1, NEK4, TK1, ELP3, SPATA33, ACOT7, IFITM3, EZR, KIAA0586, DDT, NUP43, TCEAL5, NCAPD3, MZT2B, S100A6, TRIM27, ZC4H2, CRYAB, NDRG3, ISYNA1, HAS2, TCEAL2, COA1, ITPR1, SRPK1, RFC1, POLD3, ASPM, TAX1BP1, SAT1, TCF7L2, RPL10A, OSGEP, UTP18, ACAT2, SIX1, HOOK2, RRP1B, PDLIM7, TCEAL3, ID4, GSTP1, CLDN5, CTNNAL1, GJC1, DEF8, UCHL1, ERLIN1, AK6, YJU2B, CYREN, HNRNPA1L2, PARK7, HMGB1, MAGED2, CKAP4, HPDL, SPDL1, IGF2BP3, LDHB, STARD4, MND1, SOX11, LAMP5, FYTTD1, RPS9, HNRNPK, ZNF620, RPL11, DGUOK, MAGOHB, NAP1L1, SHISA2, HNRNPA2B1, MYDGF, TEDC2, HOXB3, SPCS2, FAIM, GTPBP3, BLM, HEXIM1, DNAJC9, MMD, CSE1L, FOS, TENM4, SANBR, POLR2G, WDR3, HACD3, ATP5F1C, ITM2C, HIKESHI, RIC8B, MSH6, CCN2, CDCA8, EPRS1, SNX3, TMED8, BTG3, TMA16, FANCI, H2BC21, FAM111B, ING5, PPIL4, YEATS4, RPL10, LRP10, TACC3, CFL2, SASS6, ANP32A, IFITM2, ACVR2B, DKC1, FAM241B, RANBP17, EXO1, GTF3A, APPBP2, EIF3G, ITM2B, TUBB2A, CREBZF, RPL7, NME1, TTF2, SNRPA1, EIF6, WT1, RPS15A, RPL32, KCNJ8, CCT7, ACTG1, PRKAR2A, MLF1, ACYP1, RNPS1, LSM3, DCLRE1C, ZSWIM7, KNOP1, H2AZ2, ROBO2, RPS13, DEK, SH3PXD2A, WDR76, ARMCX3, CNOT9, GNG11, RTN4, NET1, TMEM237, GNPDA1, PALM, FSCN1, XPOT, LRRCC1, FOSB, TMEM97, CIRBP, SLC25A3, AKAP12, PARPBP, FOXP1, GMCL1, RPL37, NANS, SIVA1, RNASEH2B, MIS18BP1, TDP1, PSMC4, NONO, CCHCR1, SMC5, ADRM1, FANCG, NOLC1, RFC4, PRIM2, RPS10, TOMM22, GMNN, SKP2, NDUFB9, ZWINT, GPR161, FAH, NCOA7, PEG10, GPC3, TULP4, ANGPT1, CCT6A, RAD51C, PPIA, FKBP4, ID2, CRCP, UBXN2A, CD276, SUPT16H, CFLAR, PLAA, HMGXB4, DERA, SPCS1, DCP2, GINS2, DNA2, CDCA5, COX7A2, RPS24, HTATSF1, GAMT, DDX17, CLNS1A, REXO4, MFHAS1, XRCC2, CPAP, MGMT, NUP42, ARL4C, IGFBP5, CEP78, LIG1, TCF4, SRP72, SEC11A, SMIM30, DCTPP1, EIF4EBP2, UTRN, RNF181, NUDT15, PHLDB2, HAUS5, PTGR3, RPL13A, PCLAF, TMBIM6, CHAF1B, NDUFS5, MIS18A, GNL2, ANXA2, CHCHD3, AK3, SRRT, KRCC1, UQCC4, TFAM, TPGS2, MSH2, SLC41A3, DNAJB12, RPL21, CCDC34, RPLP2, EDARADD, POLD2, MACROH2A2, RPS3A, CALD1, TMED10, COL2A1, ANP32B, PPIB, G6PD, EDF1, DLAT, LURAP1L, RPL6, C1QTNF12, NCAPH2, MMS22L, FEN1, YWHAB, ZFAND2A, SLC16A9, CREB3L4, PGM2, KIF23, RCC1, NDUFV3, LSM4, TPM1, EVL, CISD2, RPL34, RPL41, ADIPOR2, MIB1, MPHOSPH6, HEYL, GPATCH4, NDC80, SH3KBP1, TCEAL9, DEPDC1B, IDH1, MRPS18C, HOXA7, TET1, DMAC1, DESI2, SDHC, DYNLT2B, PLPBP, CDC73, USP10, ATP11C, SLC35E3, LEO1, LTBP1, PUS7, FUNDC2, ALDH7A1, ZNF770, RFK, RSRP1, PROX1, CMTM7, ERAL1, TJP1, ZNF91, CSNK1E, BCL7A, FIGNL1, TMSB15A, UNG, FDPS, PCNA, DDX39A, CAMK1D, PRPS1, MOB4, PSIP1, CRTC3, HMMR, ZNF703, NABP2, DDX46, PTBP1, RUVBL1, PRPF19, HNRNPA1, SND1, UQCC3, GALNT7, PAX2, STARD7, TMPO, RGS4, EIF2B4, CHCHD2, UBE2L3, SNRPF, MIEF1, DDIT4, PYCR1, HBP1, RPL23, RTKN2, HSPA9, CENPU, POLR2K, RPLP0, ATP5MF, RPS23, PSMB6, CAMTA1, ACAA2, CMSS1, MAD2L1, AKAP9, POLR2D, ZFAND1, REC8, TMSB15B, CDCA4, DTL, EXOSC2, RPL8, UBE2T, CSKMT, SMCO4, ATP5MC3, DHFR, BRD3, MCM7, EIF4A2, RPS17, MYL9, RPS27A, YARS2, FKBP5, PDCD5, DPYSL2, ANKRD36C, FABP5, BABAM1, NDUFAB1, COL6A2, CRELD1, RPL12, RBMX2, MYLIP, BCKDHB, ZNF385C, PCOLCE, ZNF195, PINX1, OLFM3, CHAF1A, ELOB, FARSA, TIMELESS, HSPE1, RPSA, RALY, ACADVL, UBE2C, KPNA3, GALNT18, GLOD4, PMF1, NUTF2, IGF2BP1, CCDC137, RPS21, EFNB1, MRPS15, U2AF1, RNASEH1, ATP6AP1, IVNS1ABP, EIF1AX, SERBP1, HMGB3, RBP1, CCP110, RHBDD2, LAS1L, FYN, MZT2A, NDUFB4, RMND5B, TNRC6C, FTL, MCM6, ITGB3BP, TMSB15C, MSI1, RAD51AP1, HINT1, ID1, BUB1, SMC2, PDLIM2, FCGRT, MRPL3, ZNF593, ALDH1A1, CXCL12, RRM1, DNAJC8, SLC16A1, DPM1, TPX2, YBX1, GRIN2A, NTAQ1, RPS20, RPS14, UAP1, NT5C3B, RPL23A, ZNF738, PFN1, SORL1, OSBPL1A, TEX30, SPARC, DLGAP5, SNRPC, BAZ1B, CD200, PERP, UBE2I, NFIA, NUF2, POMP, DYNC1LI1, MZT1, ATP5PO, ATP6V1F, MSRB1, DNAJB1, GADD45A
